Source: Rummagene, which extracts columns of genes from supplementary tables. Genes are given as human symbols even where the study used another organism, and not in the table's order.

Genes (20): ZCCHC12, ARMH4, MYBPH, LCN2, LY6D, DAPP1, EFNA5, TBC1D3H, MMP1, MAG, CLDN2, SPARC, ATOH8, A2M, NCF2, VAMP7, CALB1, PLA2G4F, H4C15, SNCA
Column: 12935_2025_Article_4089.nxml-Table_2-Gene_Names

Paper: PMC12866510
